Gene lists read by software from the paper's tables and supplementary files (Rummagene). Names were converted to human gene symbols, whatever the organism studied; row order is not kept.

Genes (13): GAPDH, ABI1, CTSL, CRKL, IFITM3, TMPRSS2, CRK, ENAH, NCKAP1, CTSB, NRP1, CD74, ADAM17
Column: viruses-15-01246.pdf-1-Gene

Paper: PMC10301418
